Paper: PMC9847511 (part 2 of 4)
Gene lists read by software from the paper's tables and supplementary files (Rummagene). Names were converted to human gene symbols, whatever the organism studied; row order is not kept.

Column: Table4.XLSX-Arkusz1-Unnamed_16
Caption: Click here for additional data file
Genes (245): ABR, AKAP13, AMD1, AMOTL1, ARID1A, ARID4A, ARMC1, ARMCX3, ARMH3, ASF1B, ASPNAT, ASTN1, ATG9A, ATL2, AURKA, BAIAP2L1, BBOF1, BCL11A, BMPR1A, BRD1, BRD3, BTBD9, BTG2, C1QTNF6, C3orf80, C8orf44-SGK3, CABLES2, CACNA1B, CACNB2, CCDC40, CD79A, CDC42SE2, CDK6, CELF3, CEMIP, CFL1, CHST14, CITED2, CKLF-CMTM1, CLIP4, CLU, CMTM1, CPLX3, CPZ, CRELD1, CRKL, CSK, CSNK1E, CSTF1, CTDSP1, CYP4A22, DGKA, DGKQ, DNAAF8, DNAJC12, DNAJC5, DOC2A, DTX3, DYRK1A, EGFR, ERC1, ERG, ESR1, ETS2, EXTL3, FAIM2, FAM53C, FAM86B1, FNDC5, FRMD4A, FRMPD3, G6PD, GET3, GGCX, GJB3, GLIS1, GLYATL3, GNS, GOLGA7, GPCPD1, GPD1, GRIK3, GRPEL1, GSC, HNRNPR, HPS1, HS3ST3B1, HVCN1, HYCC2, IGF1R, IKZF3, INF2, INPP5B, IP6K1, KCNH1, KCNQ2, KDM3B, KDM6A, KIAA0319L, KIAA0825, KMT2B, KRTAP4-4, KYAT3, L1CAM, L3MBTL2, LAT2, LATS2, LDAH, LIN28B, LMNB2, LOXL3, LRRC3, LRRC8A, LYSMD4, MARCHF3, MEPCE, MGME1, MGMT, MGST2, MS4A10, MSMP, MYOG, NAA11, NAA60, NDUFA10, NECTIN1, NEURL1B, NKTR, NOP9, NPTN, NTNG1, NTRK2, OLFM1, OTOP3, OTULINL, OXLD1, PACS2, PAIP2, PAN3, PATL1, PDE7B, PDPK1, PDZD8, PEG10, PEX16, PFN1, PFN2, PGRMC2, PHLPP1, PIP5K1A, PKNOX1, PLXNB2, PODN, PPL, PPP1R14B, PPP2R5B, PPP3CB, PPP4R2, PRKG1, RAB11FIP5, RAB1B, RAB35, RAB7A, RABGAP1, RAI14, RALGDS, RARG, RAVER2, RFX5, RGS8, RHBDF1, RNF38, RNF7, RTL5, RTL8B, RTL8C, SAFB, SBF2, SCGB1A1, SCMH1, SEC14L1, SEMA4B, SEMA5A, SEPTIN3, SERPINA1, SETBP1, SGK3, SH3GL1, SH3PXD2A, SH3RF2, SHISAL1, SLC12A5, SLC25A31, SLC39A1, SLC45A3, SLC8B1, SLC9A6, SLC9A8, SMIM12, SMPD3, SNX6, SOCS6, SOS1, SPATS2L, SPOP, SPPL2B, ST7, STIP1, STK32B, TCL1A, TCP10L, TEAD1, TECTB, TENM2, TIMP4, TIPARP, TKT, TMEM140, TMEM154, TMEM260, TPTEP2-CSNK1E, TRIM54, TRIP11, TSHZ2, TSPAN5, TTBK2, TTYH3, UBASH3B, UNC5C, USP49, VAPB, VPS26B, XPO6, ZBTB44, ZC3H11A, ZCCHC17, ZHX3, ZMIZ1, ZNF19, ZNF292, ZNF296, ZNF512B, ZNF740, ZNF783, ZNRF2

Column: Table4.XLSX-Arkusz1-Unnamed_19
Caption: Click here for additional data file
Genes (1582): A1CF, ABCA5, ABCA8, ABCB11, ABCC4, ABHD2, ABHD3, ABI3BP, ACADL, ACAP2, ACAT2, ACBD3, ACBD5, ACSL3, ACSL4, ACSL6, ACTN4, ACVR2A, ACVR2B, ACYP2, ADAM12, ADAM17, ADAM18, ADAM22, ADAM28, ADAM30, ADAMDEC1, ADAMTS1, ADAMTS17, ADAMTS9, ADAMTSL5, ADARB2, ADGRB3, ADH5, ADIPOQ, ADORA3, AFDN, AFF3, AFTPH, AGL, AGO1, AGO4, AGTR1, AHI1, AHR, AIDA, AK3, AKAP7, AKAP8, AKT3, ALDH1L2, ALG10B, ALG11, ALG9, ALKAL2, AMER2, AMMECR1, ANAPC1, ANAPC16, ANGEL2, ANGPT2, ANKH, ANKIB1, ANKRD10, ANKRD22, ANKRD26, ANKRD28, ANKRD46, ANP32B, ANTXR2, ANXA2, AP1AR, AP4E1, APELA, APLF, APOL4, APOOL, APPBP2, AQP3, AR, ARFGEF3, ARFRP1, ARHGAP11A, ARHGAP28, ARHGAP42, ARHGEF35, ARHGEF38, ARID2, ARID4A, ARK2N, ARL13B, ARL6IP6, ARMCX3, ARPC5, ARRDC3, ARRDC4, ARSB, ARSJ, ASB3, ASB6, ASCC1, ASCL1, ASPH, ASXL2, ATAD2, ATAD5, ATM, ATP11A, ATP1B4, ATP2C1, ATP6V1D, ATP6V1F, ATP8A1, ATRN, ATRX, ATXN1, ATXN2, ATXN2L, ATXN7, ATXN7L1, AVL9, AZIN1, B3GALNT1, B3GALT2, B3GALT5, BARD1, BAZ2B, BBS10, BBS7, BBX, BCL11B, BCL2L2, BCL9, BCOR, BEND7, BEST3, BEX4, BICD1, BLOC1S6, BMERB1, BMI1, BMPR2, BMS1, BNIP3, BOD1L1, BPTF, BRD1, BRD3, BRIX1, BROX, BRWD1, BRWD3, BTBD3, BTBD8, BTC, BTF3L4, BTG2, BTG3, BTLA, BTNL3, C11orf71, C11orf87, C1QTNF3, C1QTNF9B, C1orf21, C21orf91, C3orf38, C4orf33, C5orf22, C5orf24, C6orf118, C6orf120, C8orf34, C9orf40, CA8, CAB39, CABCOCO1, CACNA2D3, CACNB4, CACUL1, CADM1, CADM2, CALCRL, CAMK4, CAMLG, CAMSAP2, CAMTA1, CAPN2, CAPN7, CARD18, CARF, CARNMT1, CAV2, CBFB, CBX3, CCDC117, CCDC179, CCDC186, CCDC28A, CCDC47, CCDC50, CCDC68, CCDC88A, CCDC93, CCN3, CCNB1, CCNG2, CCNT2, CCNY, CCP110, CCSER1, CCSER2, CD109, CD163, CD164, CD274, CD2AP, CD34, CD38, CD44, CD55, CD5L, CD81, CD99, CDC14A, CDC27, CDC42BPA, CDC42BPB, CDCA3, CDCA4, CDH11, CDH17, CDHR3, CDIN1, CDK19, CDK6, CDKL5, CDS1, CDV3, CDX2, CEACAM8, CECR2, CEMIP2, CEP120, CEP19, CEP350, CEP57L1, CEP97, CERS6, CFAP44, CFDP1, CFL2, CGGBP1, CHD7, CHD9, CHIC1, CHIC2, CHML, CHN1, CHORDC1, CHRFAM7A, CHRNA7, CHST7, CHST9, CHTOP, CHURC1, CIAO2A, CILK1, CIMIP6, CIP2A, CISD2, CLASP2, CLCC1, CLCN4, CLDN12, CLDN16, CLDN20, CLEC17A, CLIP4, CLOCK, CLVS1, CLVS2, CMPK2, CNIH1, CNOT6L, CNOT9, CNR1, CNTLN, CNTN1, CNTN5, CNTNAP2, CNTROB, COBLL1, COL11A1, COL8A1, COMMD3-BMI1, COQ6, CPNE3, CPNE4, CPS1, CPSF2, CPSF6, CR1, CRACD, CRBN, CREB1, CREB5, CREBL2, CREBRF, CRIPT, CRPPA, CS, CSF2RB, CSGALNACT2, CSNK1D, CSNK1G1, CSRNP3, CSTF2T, CTNNA3, CTPS1, CUL4A, CXCL9, CXXC4, CYBRD1, CYLD, CYP20A1, CYP2U1, CYP3A7, DAAM1, DBI, DCAF10, DCAF13, DCDC2, DCLK1, DCUN1D1, DCUN1D4, DCUN1D5, DDB1, DDHD1, DDIT4, DDX52, DEFA6, DENND1B, DENND5B, DHODH, DHRS1, DHRS7, DHRSX, DIAPH2, DIAPH3, DIP2B, DIPK1A, DIPK2A, DIPK2B, DISC1, DLX1, DNAAF11, DNAH8, DNAJB14, DNAJB4, DNAJC10, DNM1L, DOCK4, DOLPP1, DPEP2NB, DPH6, DPY19L3, DPYS, DRAM2, DSC1, DSE, DSP, DTD2, DTNA, DTWD2, DUS4L, DUSP7, DUT, DUXA, DYNC1I2, DYNC1LI2, DYNLT3, ECHDC1, ECPAS, EDIL3, EEA1, EEIG2, EFCAB11, EFCAB5, EFHC2, EGLN1, EHHADH, EIF1AD, EIF2AK2, EIF4H, EIF5, ELAVL1, ELAVL4, ELF1, ELF3, ELFN1, ELK3, ELK4, ELL2, EMP1, ENKUR, ENTPD7, EPB41L5, EPC2, EPDR1, EPHA3, EPPIN-WFDC6, EPSTI1, ERBB2, ERC2, EREG, ERH, ERLIN2, ETF1, ETFBKMT, ETNK1, ETV1, EVI2A, EXOC5, EXOC6B, EXOSC7, EXPH5, EYA1, F13A1, FAF2, FAM107A, FAM111A, FAM114A2, FAM117B, FAM120A, FAM120C, FAM133A, FAM135A, FAM161A, FAM193B, FAM199X, FAM217B, FAM219B, FAM221A, FAM241A, FAM53C, FAM76B, FAM78B, FAM91A1, FAT4, FBXL3, FBXO22, FBXO28, FBXO32, FBXW2, FDFT1, FEM1C, FERMT3, FGD4, FGF12, FGFR1OP2, FGL2, FHIP1A, FIGN, FKBP7, FLRT2, FLRT3, FLYWCH2, FMNL2, FMO5, FMR1, FMR1NB, FNDC3B, FNDC7, FNIP2, FOXG1, FOXN2, FRMD5, FRMPD4, FRYL, FSBP, FSD1L, FSTL5, FUT9, FYB2, FZD3, FZD5, FZD6, FZD7, G2E3, G3BP1, GAB1, GABPA, GABPB1, GABRA1, GABRA4, GAGE1, GALNT15, GAPVD1, GAS2L3, GAS7, GASK1A, GASK1B, GATM, GCC2, GCLC, GCNT1, GDNF, GFPT1, GHITM, GLCCI1, GLIPR1, GMNC, GNAI1, GNAO1, GNAQ, GNG12, GOLGA3, GOLGA6L2, GOLT1B, GOPC, GP6, GPALPP1, GPATCH11, GPATCH2, GPC6, GPCPD1, GPD1L, GPD2, GPR12, GPR155, GPR180, GPR26, GPR63, GPR65, GPR85, GPSM2, GRB10, GRHL2, GRID2, GRIK2, GRIP1, GRK3, GRM5, GRM7, GSE1, GSKIP, GSPT2, GSTCD, GSTM3, GTF2H3, GTF2I, GTF3C3, GUCY1A1, GUCY1A2, GUCY1B1, GUF1, GULP1, GVQW3, GXYLT1, HACD4, HAS2, HAUS2, HCN1, HDAC9, HDIP1, HECA, HEMGN, HERPUD1, HEY1, HIBADH, HIGD1A, HINT3, HIPK1, HIPK3, HIVEP2, HLA-A, HLA-DOB, HLA-G, HLTF, HMBOX1, HMGN2, HNF4G, HNRNPA3, HNRNPDL, HOMER1, HOOK3, HOXD13, HPGD, HS2ST1, HSPA14, HSPH1, HTR1F, HTR2C, HTR4, HYCC1, HYCC2, IBA57, ICE2, IFNL1, IFT70A, IGF1, IGF2BP3, IGSF11, IGSF3, IKBIP, IKZF1, IKZF2, IKZF3, IKZF5, IL17A, IL7R, ING1, ING5, INO80D, INPP5A, INSIG1, INSIG2, INTS6, IPMK, IQCJ, IRAK1BP1, IRF2BP2, IRF8, IRS1, IRX1, ISOC1, ITFG1, ITGA4, ITGA6, ITGAV, ITGB6, ITIH5, ITK, ITPRID2, IVNS1ABP, IYD, JADE1, JARID2, JAZF1, JUND, KALRN, KANSL2, KAT6B, KATNAL1, KATNBL1, KBTBD11, KCNC2, KCNG3, KCNJ2, KCNJ3, KCNN3, KCTD20, KCTD9, KDM1B, KDM5A, KDM7A, KGD4, KIAA0408, KIAA1586, KIF20B, KIF24, KIF2A, KIF5C, KIN, KITLG, KL, KLF10, KLF15, KLF3, KLF4, KLF7, KLF8, KLF9, KLHL23, KLHL24, KLHL3, KLRD1, KMT2C, KPNA4, KRAS, KREMEN1, KRIT1, KRT222, KRT24, KRT28, L3MBTL3, LACTB, LACTB2, LANCL1, LARP4, LATS1, LCOR, LCORL, LCTL, LEF1, LHX9, LIN7A, LIPA, LIPG, LIX1L, LMCD1, LMX1A, LNPK, LPGAT1, LPP, LRAT, LRCH2, LRP1B, LRP2, LRRC42, LRRC4B, LRRC7, LRRIQ3, LRRK2, LRRTM3, LSAMP, LSM14A, LSM8, LURAP1L, LVRN, LY75, LYPLA1, LYRM9, MAB21L2, MAB21L3, MACIR, MACROH2A1, MAF, MAFB, MAGEB4, MAGEC1, MAGT1, MAIP1, MAK16, MAL2, MAML1, MAN1A1, MAN1A2, MAN2A1, MAP3K2, MAP4K3, MAP4K4, MAP9, MAPK6, MAPKAPK5, MARCHF1, MARCHF6, MARCKS, MAST3, MAST4, MATR3, MAVS, MBIP, MBLAC2, MBNL2, MBNL3, MC2R, MCF2L2, MCL1, MCMDC2, MCTP1, MCTP2, MCTS1, MDFIC, ME1, MECP2, MED12L, MED28, MED29, MED4, MED6, MEGF11, MEIKIN, MEIS2, MEST, METTL6, METTL8, METTL9, MEX3B, MEX3D, MFN1, MFSD6L, MFSD8, MGARP, MGAT4A, MGAT4B, MIB1, MID2, MIDEAS, MIER1, MIER3, MIGA1, MIMS1, MINDY2, MIS18BP1, MITD1, MKI67, MKLN1, MKRN2, MKX, MLH3, MMD, MMP16, MMUT, MN1, MOB1B, MOSMO, MOSPD1, MPHOSPH8, MRO, MSANTD4, MSI2, MSN, MSR1, MSTN, MTA1, MTCL3, MTCP1, MTDH, MTF1, MTF2, MTFR1, MTHFD1, MTM1, MTMR6, MTPAP, MTPN, MTX2, MUC7, MYCN, MYO10, MYOZ2, MYSM1, MZT1, NAA15, NAA30, NAA50, NAALAD2, NAALADL2, NAIP, NAT1, NAV2, NAV3, NBEA, NCKAP1, NCKAP5, NDC1, NDFIP2, NDUFA10, NDUFA7, NECTIN3, NEDD4L, NEGR1, NEIL2, NENF, NET1, NETO1, NFAT5, NFIA, NFKB1, NFYB, NHLH2, NIP7, NIPA2, NLK, NLRP3, NOL4, NOL7, NOS2, NOTCH2, NOTUM, NOVA1, NPNT, NR2C1, NR3C2, NRG1, NRG4, NRIP1, NRK, NRXN1, NTF3, NTRK2, NUDT2, NUDT21, NUDT4, NUFIP2, NUMB, NUP160, NUP50, NUP54, NVL, NXF1, OAZ1, OCLN, ODAPH, OGFRL1, OGN, ONECUT2, OSBPL11, OSBPL1A, OSBPL6, OSBPL8, OSR1, OTUD5, OTUD6B, OTULINL, P2RY1, PABIR1, PAG1, PAICS, PAK1IP1, PAK3, PAN3, PAPOLA, PAPOLG, PAQR9, PARD3, PARD3B, PARP4, PARP9, PARVA, PAX5, PBX2, PCDH11X, PCDH11Y, PCDH20, PCDH9, PCDHB10, PCDHB9, PCGF3, PCLO, PCMT1, PCNP, PDCD5, PDCD6, PDCD6IP, PDE1C, PDE4D, PDE5A, PDE7B, PDE8B, PDK1, PDLIM5, PDS5B, PDZD8, PDZRN4, PEAK1, PECR, PEG10, PELI2, PEX3, PFKFB2, PGAM1, PGAM4, PGAP1, PGRMC2, PHF20L1, PHF6, PHIP, PHLDA1, PHTF2, PHYHIPL, PIAS1, PIAS3, PIK3CB, PITX2, PIWIL1, PIWIL3, PKD2, PKN2, PLAG1, PLAGL2, PLAT, PLCB1, PLEKHA8, PLEKHF2, PLEKHG1, PLEKHH2, PLPP6, PLPPR5, PNISR, PNPLA8, POLD3, POLR2H, POLR3G, POPDC1, POU2AF3, POU2F1, PPARG, PPEF2, PPFIBP1, PPHLN1, PPIC, PPIP5K2, PPM1A, PPM1K, PPM1L, PPP1R2, PPP1R27, PPP1R9A, PPP2CA, PPP2R2C, PPP3CB, PPP3R1, PPP4R2, PPP5C, PRCP, PRDM10, PRDX6, PRELID2, PREX1, PREX2, PRKAA1, PRKAA2, PRKACB, PRKAG2, PRKAR2A, PRKCI, PRKG1, PRLR, PRNP, PROK2, PROM1, PROSER1, PROX1, PRP4K, PRPF39, PRPF40A, PRRC1, PRRG1, PRSS33, PSG1, PSMA5, PSMC2, PSPH, PTAR1, PTBP3, PTEN, PTGFRN, PTH2R, PTP4A1, PTPN1, PTPN4, PTPRG, PTPRR, PURB, PURG, PXDN, PYHIN1, PYROXD1, RAB11A, RAB1A, RAB21, RAB27B, RAB30, RAB31, RAB39A, RAB6B, RAB8B, RAB9B, RABGAP1L, RAC1, RAD1, RAD54B, RAG1, RAI14, RALA, RALGAPB, RALGPS1, RAP1A, RAP1B, RAP2A, RASGRP1, RASSF8, RB1CC1, RBBP8, RBBP9, RBM18, RBM24, RBM33, RBM41, RBPJ, RC3H1, RCAN2, RCC2, REEP3, REEP5, REG3G, RESF1, RETREG1, REV3L, RFC3, RFC5, RFX7, RGPD4, RGPD5, RGPD6, RGPD8, RGS7BP, RHBDD1, RHOBTB1, RHOQ, RHOT1, RHPN2, RIC1, RIC8B, RICTOR, RIMOC1, RIMS1, RLIM, RMND5A, RNASEH2C, RNF111, RNF128, RNF138, RNF146, RNF149, RNF180, RNF217, RNF32, RNF38, RNF41, RO60, ROBO1, ROR1, RORA, RORB, RPL15, RPS6KA5, RPS6KA6, RRAGD, RRM2B, RRP15, RSAD2, RUFY2, RWDD2A, S100PBP, S1PR1, SACM1L, SACS, SAMD8, SAMTOR, SANBR, SAR1B, SASH1, SASS6, SBF2, SCAI, SCAMP1, SCARF1, SCCPDH, SCML1, SCML2, SCN1A, SCN3A, SCN8A, SCN9A, SDC2, SDCBP, SDE2, SDF4, SDHB, SEC22A, SEC22B, SEC22C, SEC23A, SEC24A, SEC63, SECISBP2L, SEL1L, SELENOT, SEMA3E, SEMA4D, SEMA6A, SEMA6D, SENP1, SEPSECS, SEPTIN7, SERBP1, SERINC3, SERINC5, SERTAD2, SESN3, SESTD1, SETD2, SETX, SF3A1, SF3B1, SFMBT1, SFT2D1, SFT2D2, SGCD, SGIP1, SGTB, SH2D1B, SH3BGRL, SH3BP5L, SH3D19, SH3RF1, SHC3, SHISA2, SHISAL2B, SIK1, SIM2, SIRT1, SIX4, SKIDA1, SKIL, SLAIN1, SLC12A1, SLC14A1, SLC15A5, SLC16A4, SLC17A8, SLC22A10, SLC23A2, SLC24A3, SLC25A21, SLC25A30, SLC25A46, SLC26A7, SLC2A10, SLC2A13, SLC2A2, SLC30A4, SLC30A5, SLC30A7, SLC38A2, SLC39A10, SLC39A8, SLC4A4, SLC4A7, SLC5A3, SLC67A2, SLC6A11, SLC6A14, SLC6A15, SLC71A1, SLC7A1, SLC7A11, SLC7A8, SLC9A6, SLCO4C1, SLCO5A1, SLFN5, SLITRK4, SLMAP, SLU7, SLX4IP, SMAD2, SMAD4, SMAD5, SMAD9, SMARCE1, SMC5, SMC6, SMCHD1, SMG1, SMIM13, SMOC2, SMPX, SMURF2, SNAP91, SNTB1, SNX11, SNX16, SNX19, SNX30, SNX9, SOCS4, SOCS6, SON, SOS2, SOST, SOX11, SOX14, SOX18, SOX30, SOX5, SP1, SPACA1, SPAG9, SPATA6, SPATA6L, SPCS3, SPDYE1, SPDYE6, SPECC1, SPHKAP, SPOCK3, SPOPL, SPRY3, SPTBN1, SPTLC2, SREK1, SREK1IP1, SRGAP2B, SRI, SRP9, SRSF3, SRSF6, SSBP3, SSR3, ST8SIA1, ST8SIA4, STAM2, STAT1, STAT3, STAU2, STBD1, STEAP2, STEAP4, STEEP1, STIM2, STK17B, STK38L, STK39, STOML3, STON1, STOX2, STRN, STT3A, STX17, STXBP5, STYX, SUCNR1, SUMF1, SUPT3H, SUPT7L, SV2B, SVIP, SYF2, SYNCRIP, SYNJ1, SYNJ2BP, SYNM, SYNPO2, SYT11, SYT14, SYTL5, TAB3, TAF4, TAFA1, TANC2, TBC1D4, TBCA, TBCEL, TBCK, TCEAL4, TCEAL8, TCF12, TCP11L1, TENM1, TENT5A, TET1, TFAM, TFAP2A, TFDP3, TGFB2, TGFB3, THAP1, THBD, THBS2, THEMIS, THRB, THSD7A, TIAM2, TIFAB, TLCD4, TLK1, TLK2, TMED7, TMEFF1, TMEFF2, TMEM100, TMEM106B, TMEM135, TMEM161B, TMEM167A, TMEM167B, TMEM170B, TMEM181, TMEM200A, TMEM220, TMEM255A, TMEM41B, TMEM47, TMEM59, TMEM65, TMEM92, TMF1, TMTC1, TMTC3, TNFRSF19, TNFRSF21, TNIP2, TNPO1, TNS3, TOLLIP, TOR1AIP2, TP53INP1, TPBG, TPM1, TPM3, TPMT, TPR, TRA2B, TRAF3IP2, TRAM1, TRAM1L1, TRIM15, TRIM2, TRIM23, TRIM33, TRIM36, TRIM9, TRIP11, TRMT9B, TRPC1, TRPC5, TRPM6, TRUB1, TSEN15, TSFM, TSLIG3B, TSLP, TSNAX, TSPAN2, TSPYL6, TTBK2, TTC13, TTC19, TTL, TULP4, TUT7, TVP23A, TWF1, TXLNG, U2SURP, UBA6, UBE2A, UBE2D2, UBE2G1, UBE2K, UBE4A, UBN2, UBQLN2, UBQLN4, UBR5, UEVLD, UFM1, UGDH, UGT8, UHMK1, ULK2, UMAD1, UNC80, UQCRB, URI1, USB1, USP12, USP15, USP25, USP37, USP53, UTP23, UTP3, VANGL1, VDAC2, VGLL3, VKORC1L1, VLDLR, VPS26A, VPS36, VSIG1, WAPL, WBP4, WDR11, WDR26, WDR35, WDR37, WDR47, WDR7, WDR82, WNK3, WWC2, WWP1, XCL1, XCL2, XKR4, XPNPEP1, XPNPEP3, XRN1, YIPF5, YME1L1, YOD1, ZBED11, ZBTB10, ZBTB11, ZBTB20, ZBTB21, ZBTB25, ZBTB41, ZBTB44, ZBTB8A, ZC3H11A, ZC3H6, ZC3HAV1L, ZCCHC8, ZDHHC15, ZDHHC17, ZDHHC2, ZDHHC20, ZDHHC21, ZEB2, ZFAND5, ZFP82, ZFP91, ZFR, ZIK1, ZKSCAN7, ZMYND11, ZNF117, ZNF124, ZNF133, ZNF148, ZNF184, ZNF239, ZNF264, ZNF273, ZNF28, ZNF280B, ZNF292, ZNF311, ZNF322, ZNF326, ZNF345, ZNF395, ZNF445, ZNF454, ZNF468, ZNF486, ZNF492, ZNF501, ZNF503, ZNF506, ZNF518B, ZNF527, ZNF550, ZNF559, ZNF566, ZNF572, ZNF608, ZNF624, ZNF627, ZNF649, ZNF652, ZNF655, ZNF680, ZNF681, ZNF714, ZNF736, ZNF737, ZNF747, ZNF770, ZNF783, ZNF792, ZNF813, ZNF814, ZNF850, ZNG1A, ZNG1B, ZNG1E, ZNG1F, ZNHIT3, ZRANB2, ZRANB3, ZSCAN12, ZSWIM6, ZXDB, ZXDC

Column: Table4.XLSX-Arkusz1-Unnamed_22
Caption: Click here for additional data file
Genes (432): AAGAB, AAK1, ABCD3, ABHD12, ABRAXAS2, ACAA2, ACER3, ACOT13, ADAMTSL4, ADAT1, ADRA2B, AGPAT3, AJAP1, AJUBA, ALDH1A2, AMOT, ANKRD34A, ANKRD55, ANO10, ANTXR1, APBB2, APC2, APOOL, APTX, ARB2A, AREL1, ARHGAP26, ARHGEF38, ARL6IP5, ARMC8, ATF7, ATG5, ATP11C, ATP8A1, ATXN1L, BAG5, BAHD1, BLTP3A, BNIP3, BOD1L2, BYSL, C10orf105, C14orf132, C1orf115, C1orf226, C5orf24, C9orf43, CACNA1I, CACNA2D2, CALU, CAPN15, CAPN8, CATSPERE, CAV1, CCDC28A, CCDC6, CCDC71L, CCL4L2, CD200, CD36, CDC23, CDH2, CDK6, CERS2, CES5A, CH25H, CHMP4C, CHURC1, CINP, CKAP2L, CLCN3, CLIC5, CLIP1, CLIP4, CLMN, CNGB1, CNNM4, CNOT2, COL4A1, COMMD10, COPS3, COPS6, CORO1C, CPD, CPEB1, CPSF2, CRCP, CRISPLD2, CRKL, CRTC1, CSDE1, CSMD3, CSNK1G1, CSRNP1, CSRNP2, CTAG1A, CTAG1B, CTAG2, CTTNBP2NL, CXADR, CXCL12, CXCL14, CYP1A1, DAZAP2, DCN, DDX3X, DDX60L, DLG5, DMAC1, DMXL2, DNAJB14, DNAJC27, DNM1L, DOK6, DONSON, DPP10, DTL, DUSP22, ECM2, EDEM1, EIF3C, EIF3CL, ENAH, ENSA, EPAS1, EPB41L1, EPCAM, EPHA10, EREG, ERICH1, ERRFI1, EXOC2, EXOC4, FAM110B, FAM120A, FAM167A, FAM53C, FASLG, FBN2, FBXO11, FBXO28, FBXO31, FBXO32, FGFR1, FKBP10, FMOD, FOXK2, FOXO3, FRAS1, FRAT2, FYTTD1, GABARAPL2, GABRA1, GABRA4, GALNTL6, GANC, GAPVD1, GATAD2A, GATAD2B, GFI1, GGA2, GINS4, GLCE, GLDN, GLYCTK, GPATCH2L, GPR3, GTF2A1, GTF2H1, H6PD, HADHB, HCRTR1, HDAC2, HELZ, HID1, HIF1A, HIF1AN, HIPK1, HIRIP3, HMGCR, HMGXB4, HMMR, HNF1A, HNRNPR, HOXD8, HSD11B1, HSPA4, HTT, IBA57, IKBKE, IKZF3, IL10, IL12A, IL1RAP, INAFM2, INHBC, INSR, IRF6, ITGB3, ITPRIPL2, JADE1, JAG1, KBTBD13, KCNH8, KCNQ3, KCNS3, KCTD20, KCTD4, KHNYN, KIF13A, KIF21B, KITLG, KLF12, KLF9, KLHL12, KLHL36, KLRG1, KRT34, KRTCAP3, KSR1, KSR2, L3MBTL3, LARP6, LCE3D, LCE3E, LCOR, LDHB, LDLRAD4, LEMD3, LIMCH1, LPP, LRRC31, LURAP1L, LYRM7, MANEA, MAP1LC3B, MAP4, MARCHF2, MBD2, MED21, MEGF11, METAP2, MFAP3, MKI67, MKLN1, MMEL1, MMP15, MPRIP, MR1, MRAS, MRTFB, MSRB3, MTMR7, MTRR, N4BP1, N4BP2, NANOS1, NDUFC2, NEK11, NEXN, NFASC, NFE2L2, NGFR, NKAIN1, NOS1, NPL, NR4A2, NRG1, NSD1, NT5DC3, NTRK2, NUCKS1, NUFIP2, NXPH2, OSTM1, P2RX2, P3H1, PARVA, PCDHB11, PCLO, PCSK7, PDE1C, PGK1, PHACTR4, PHC2, PLN, PLXNA2, POF1B, POM121, PPA2, PPARGC1A, PPP4R2, PRDM11, PRDM16, PRDM2, PRKACB, PRPH2, PTPRJ, PURA, RAB22A, RAB24, RAB9B, RABGGTB, RACGAP1, RAD9A, RANBP10, RAPGEF1, RBM12B, RBM3, RBM4, RBP1, RBPMS, REPS2, RETREG3, RNF112, RNF170, RNF8, RRP7A, RSF1, RUNX1T1, SAMD12, SCG2, SDCBP, SDK1, SEC22B, SELENOH, SEMA4G, SEMA6A, SENP1, SEPTIN12, SETDB2, SH3TC2, SHPRH, SIGLEC9, SIL1, SIN3A, SIPA1L2, SIT1, SLC11A2, SLC16A7, SLC25A23, SLC25A32, SLC25A34, SLC25A44, SLC30A4, SLC35F2, SLC38A12, SLC44A5, SLC4A7, SLC5A7, SLC7A6, SLC9A7, SLMAP, SMARCA5, SMARCC1, SMCR8, SNX18, SPINK14, SPMAP2, SPRR1A, SPTY2D1, SRGAP1, SRPK2, SRSF8, STARD7, STK25, STK32A, STMN2, STON2, STX12, STXBP5, STYK1, SUFU, SYNM, SYNPO2, TAGLN2, TBPL1, TDP2, TENM4, TET3, TFAP2C, TGOLN2, THADA, THNSL2, TIPE3, TMEM127, TMEM170B, TMEM178B, TMEM225B, TMEM81, TOR1B, TPM1, TRAF4, TRDN, TRIM32, TRIM45, TRIM66, TSC22D2, TSHR, TXNRD2, TYRO3, TYW1, U2SURP, UBE3A, UBE3C, UBFD1, UNC5C, USP24, USP38, VAMP1, VAT1, VAT1L, WASF3, WDR6, WDR91, WEE1, XKRX, XPNPEP3, YTHDF1, YWHAB, ZBTB20, ZBTB40, ZC3H12B, ZCCHC4, ZNF180, ZNF248, ZNF326, ZNF384, ZNF652, ZNF74, ZPLD1, ZXDB

Column: Table4.XLSX-Arkusz1-Unnamed_25
Caption: Click here for additional data file
Genes (77): ALDH2, AMD1, APBB2, ARHGAP31, ARV1, ATRN, BAHCC1, BCL2L11, BUB1B-PAK6, C14orf119, CAAP1, CHSY3, CLSTN2, CSRNP1, EBF3, EGFR, EN1, EPB41L1, ERVV-2, F3, FAM76B, FANK1, FHIP2A, FNBP1, GDF6, GNPNAT1, GPD1L, GRIA1, HDAC9, HGD, HOXA13, IFITM10, IGF2, KAT14, KIAA0232, KLHDC9, LHX1, LIN52, LMBR1, MATCAP1, MITF, MLLT10, MORN5, NFIX, NR2F2, NRXN2, NTRK2, ORMDL3, OTX1, PAK6, PDE4DIP, PRTFDC1, PTGFR, PTPRG, RGS9, RPL28, SATB2, SEMA3B, SEMA5A, SENP5, SEPTIN4, SF3B1, SLC22A11, SMAP1, SNAPC3, SNX31, SORBS1, SRGAP3, THAP3, TM2D3, TNFSF14, TVP23C, UNC5B, USP6NL, WDR73, ZNF281, ZNF407

Column: Table4.XLSX-Arkusz1-Unnamed_28
Caption: Click here for additional data file
Genes (38): ADAM30, ARK2C, ATP11A, CA6, CALN1, CDKN2A, CHMP1A, CNTFR, DIDO1, DLL3, FANCA, FBXL16, FBXO27, G6PC3, GLIS3, IGFBPL1, JMJD6, LRIG2, MAPK1, MAPK4, NNAT, NXNL2, OPA3, OTUD4, PHKG2, PIGR, PIP5K1B, RBM38, RUBCN, RUNX1, SNX22, SUSD6, SYDE1, TMEM176B, URM1, UVSSA, ZFP41, ZNF385A

Column: Table4.XLSX-Arkusz1-Unnamed_31
Caption: Click here for additional data file
Genes (282): AARD, ABCC2, ABCC9, ABHD14B, ADAM22, ADAMTS3, ADCY1, ADGRF1, AGFG1, AGPS, AJAP1, ANKH, ANKRD22, ANO4, APOL6, ARHGEF12, ARHGEF38, ARL4A, ARL6IP1, ARRDC3, ASH1L, ASPA, ATF7, ATG4A, ATP2C1, ATXN1, AZI2, AZIN1, BCL2L10, BEND6, BLOC1S2, BOLL, C6, C6orf118, C6orf120, CACYBP, CALCOCO1, CAMK1, CAMK2D, CAMTA1, CCDC152, CCDC62, CDADC1, CDH11, CDH13, CDH17, CDK13, CDK8, CDKN2AIP, CDR2, CHEK1, CHN2, CHST9, CIMIP6, CLEC19A, CLGN, CLXN, CNOT6L, CNTNAP4, COBLL1, COL5A2, CORO1C, COX18, CPLANE1, CPSF2, CRACD, CREBRF, CREG2, CRISP1, CRPPA, CSMD3, CSPG5, CUL3, CWC27, DAZL, DCLK1, DCUN1D1, DDI2, DDX3X, DDX60L, DIPK2A, DIRAS2, DISC1, DMRTA1, DNMT3A, DYNC1I2, ELAVL2, ELF1, EMSY, ENTPD1, ERRFI1, ESYT3, EYA4, EYS, FAM227B, FCRL1, FCRL6, FGB, FMN1, FMR1, FNBP4, FNDC3A, FRS2, G6PC1, GALNT1, GALNT13, GC, GCLC, GJC3, GLCCI1, GLT6D1, GLYATL3, GNG5, GSDME, GSPT1, ICOS, IDS, IFT54, IGF1R, ILDR2, ITGA6, JAM3, KANK4, KCNA4, KCNH7, KCNN3, KLHL1, KMT5A, KNG1, KRTAP4-2, L3HYPDH, LAMB4, LSM3, LURAP1L, LYPLAL1, MAGEB6, MAGI1, MBOAT4, MCTP2, MED14, MED29, MEF2C, METTL25, MITD1, MTF1, MTRF1L, MYBL1, N4BP2L2, NAIP, NBR1, NLN, NR2E1, NR4A3, NRCAM, NRIP1, NUFIP1, NUP42, OLFM3, OPA1, OPCML, ORC2, ORC4, PAPOLA, PAPSS2, PCMTD1, PDE10A, PGK1, PITX2, PLA2G15, PLD5, PLP1, PLPP3, PLPP4, POT1, PPP1R1C, PPP1R26, PPP4R3A, PRSS23, PTCHD4, PTPN20, PTPRO, PURA, PYGO1, RAB2A, RAB33A, RAB5A, RABIF, RAD51B, RANBP17, RASGRF1, RBM48, RCOR3, RECQL5, RGS4, RNF125, RSPO1, RSRC1, RTKN2, SCEL, SCN9A, SCP2, SCRN1, SCUBE3, SDF2, SDR42E1, SEC13, SEPTIN14, SERPINF1, SH3BP5, SIX4, SLC10A7, SLC12A2, SLC17A6, SLC17A8, SLC25A30, SLC25A31, SLC39A9, SLC44A1, SLC5A12, SLC6A15, SMOC2, SNTG1, SOWAHC, SPAG6, SPOPL, SRGAP2B, ST18, ST8SIA1, STAM2, STC2, STK39, STOX2, STS, SYT17, TAOK1, TBC1D9B, TBL1XR1, TCF12, TENT4A, TET1, TFEC, TIMMDC1, TK2, TMEFF2, TMEM123, TMEM154, TMEM183A, TMEM217, TNFSF14, TNIK, TRIM9, TSEN34, TSHZ2, TSNAX, TTC23L, TUBB1, TYW1, TYW1B, UFSP2, UGT8, USP53, UTS2B, VWA5A, WASF1, YTHDF2, ZBTB20, ZBTB35, ZFAND4, ZFP1, ZNF155, ZNF226, ZNF268, ZNF333, ZNF454, ZNF627, ZNF704, ZNF711, ZNF813, ZNG1E, ZNG1F, ZNRF2, ZRANB2
